Gene lists read by software from the paper's tables and supplementary files (Rummagene). Names were converted to human gene symbols, whatever the organism studied; row order is not kept.

Genes (9): YTHDF1, FTO, IGF2BP3, YTHDF2, METTL3, IGF2BP2, METTL14, ALKBH5, YTHDF3
Column: 12943_2023_Article_1879.nxml--Molecule
Caption: primarily focus on three main categories. The first category includes the members of the YT52**1**  The functions of m6A enzymes in the angiogenesis of various cancersMETTL3METTL14FTOALKBH5IGF2BP2IGF2BP3YTHDF1YTHDF2YTHDF3

Paper: PMC10698974
